Paper: PMC11673375
Gene lists read by software from the paper's tables and supplementary files (Rummagene). Names were converted to human gene symbols, whatever the organism studied; row order is not kept.

Column: 12951_2024_3022_MOESM1_ESM.docx-0-Genes
Genes (6): FN1 BGN SCX TNC DCN TNMD
